Paper: PMC12711199 (part 3 of 5)
Source: Rummagene, which extracts columns of genes from supplementary tables. Genes are given as human symbols even where the study used another organism, and not in the table's order.

Column: elife-101619-supp1.xlsx-Table_B-Unnamed_10
Genes (1134): ABCB1 ABCE1 ABHD17A ABHD5 ABHD8 ACACB ACAP3 ACBD4 ADAM10 ADAM17 ADAM9 ADAMTS13 ADGRF4 ADGRG6 AFG2A AGAP2 AGO2 AGPS AGT AHNAK AHNAK2 AK4 AKAP17A ALG11 ALKBH5 ALKBH7 ALPP AMIGO2 ANAPC2 ANKIB1 ANKRD28 ANKRD34A ANKRD39 ANKRD50 ANLN ANO6 ANXA1 AP1G1 AP1S3 AP3S1 APBA3 APBB1 APLF APOL6 ARAP1 ARAP2 ARFGAP1 ARHGAP11A ARHGAP12 ARHGAP18 ARHGAP21 ARHGAP29 ARHGAP4 ARHGAP44 ARHGAP5 ARID3A ARL15 ARL5B ARL6IP4 ARMC10 ARMC5 ARNT2 ARSG ARVCF ARX ASB16 ASCC1 ASCC3 ASCL2 ASGR1 ASPH ASPM ASPSCR1 ATAD1 ATAT1 ATF7-NPFF ATL2 ATL3 ATP11B ATP13A3 ATP1B2 ATP2A3 ATP2C1 ATP5F1D ATP6V0A1 ATP6V0D1 ATP6V1A ATP6V1G2 ATP7A ATPAF2 ATR ATXN7L2 AZIN1 B3GALNT2 B3GNT8 B4GAT1 BACH1 BAG4 BAHCC1 BAZ1A BCAT1 BCDIN3D BCL2L2 BEX4 BGLAP BIRC2 BIRC6 BLM BLZF1 BMAL2 BRCA2 BTBD10 BTBD6 BUB1 BUB1B BZW1 C12orf57 C18orf54 C19orf18 C19orf25 C19orf73 C1QTNF4 C1orf50 C21orf58 C2orf72 C3orf38 C3orf62 C6orf58 CA11 CA12 CACNA2D2 CALB2 CAMKK1 CAMTA2 CAND2 CANX CAPN10 CARD9 CARMIL2 CARMIL3 CASKIN2 CAST CAV2 CBFA2T2 CBX6 CBX7 CBX8 CCDC106 CCDC154 CCDC159 CCDC18 CCDC188 CCDC28B CCDC57 CCDC88A CCNA2 CCNB2 CD2AP CD47 CD81 CD99L2 CDA CDC27 CDC73 CDIP1 CDK5R2 CDK5RAP3 CDK6 CDK7 CDKL5 CELF3 CENPE CENPF CENPI CENPU CEP152 CEP295 CEP70 CEPT1 CERK CFAP184 CFAP410 CGB7 CGB8 CHADL CHD1 CHGA CHGB CHLSN CHMP6 CHST12 CIMIP2C CISH CKAP2L CKLF-CMTM1 CLDN15 CLDN3 CLDND2 CLEC3B CLEC4F CLIP3 CLSPN CLSTN3 CLU CNIH2 CNOT2 COL17A1 COL26A1 COL7A1 COL9A2 COPB2 COQ10A COQ4 CPLX1 CPNE3 CRTC1 CRYBA2 CSE1L CSNK1A1 CSNK1D CTC1 CTDSPL2 CTNS CTTNBP2NL CUTA CWF19L2 CXXC1 CYB561D1 CYB561D2 CYFIP1 CYFIP2 CYP24A1 CYP27A1 DACH1 DARS1 DBF4 DBT DCBLD1 DCBLD2 DCUN1D1 DCUN1D2 DDIAS DDX10 DDX60 DDX60L DEF8 DENND2C DEPDC1 DERL2 DHX15 DHX32 DIPK1B DIRAS1 DLG1 DLG4 DLGAP3 DLGAP5 DMAP1 DMPK DNAJC13 DNASE1L3 DOCK7 DOT1L DPH1 DPH6 DPP7 DPP8 DPYD DSC3 DSG2 DSG3 DUS1L DUSP26 DVL2 DYNLL2 EBI3 ECT2 EFNB3 EFR3A EFR3B EGFL7 EGLN2 EIF2A EIF2AK2 EMC10 EME1 EME2 ENDOD1 ENPP2 ENTHD1 ENTPD7 EPRS1 EPS8 ERBIN ERCC2 ERCC6L ERGIC2 ERI2 ESRP1 ESYT2 ETAA1 EVI5 EVL EXOC4 F10 F3 F5 FAAP100 FAAP20 FAM110B FAM110D FAM111B FAM117A FAM222A FAM229A FAM25A FAM3C FAM53B FANCB FANCI FASTK FASTKD2 FBLL1 FBRSL1 FBXL15 FBXL16 FBXO10 FBXO22 FBXO28 FBXO44 FBXO46 FCMR FCSK FER FEV FGD6 FGFBP1 FHOD3 FIRRM FKBP8 FLNB FLYWCH2 FMN1 FNDC3B FOXP4 FRAT1 FRMD5 FRYL FSIP2 FTCD FUBP1 FXR1 FXR2 FYTTD1 FZD6 G2E3 G3BP1 GABBR1 GALNT8 GALT GAN GAREM1 GART GBA2 GBE1 GCNT2 GFM1 GJB2 GLYCTK GMPS GNA12 GNAI3 GNAO1 GNAZ GNB3 GNG7 GNL1 GNL3L GNPNAT1 GOLGB1 GP1BA GPBP1L1 GPD2 GPN2 GPR142 GPR15LG GPR162 GPR173 GPR87 GPS2 GPSM2 GPX4 GRIK3 GRPEL2 GSDMC GSTCD GSTM2 GTPBP6 GYG2 H1-2 H2AC11 H2AC13 H2BC11 H2BC12 H2BC17 H2BC18 H2BC5 H2BC6 H3C10 H4C8 HAP1 HASPIN HCN3 HDAC10 HDGFL2 HEATR1 HECTD1 HERC4 HEXD HID1 HIGD2A HILPDA HIPK2 HJURP HMGA2 HMGN5 HMGXB4 HMMR HOMER1 HPS3 HSD17B1 HSD17B14 IARS1 IFFO1 IFIT2 IGFBP2 IGFLR1 IGSF22 IL11 IL11RA IL17D IL20RB IL6R INA INPP4B INPP5K INSIG2 INSYN2B INTS13 INTS15 INTS6 INTS8 IPO13 IPO7 IQCN IQGAP1 IQSEC3 IRF2BP1 IRX2 ISCU ITGA3 ITGA7 ITGAV ITGB1 ITM2A ITPRID2 ITSN2 IZUMO4 JAG1 JMJD1C JRKL KANK4 KAT2A KCND1 KCNH3 KCTD17 KDM5B KDM6B KIAA0513 KIF14 KIF15 KIF18A KIF19 KIF20A KIF20B KIF23 KLF3 KLHDC3 KLHDC4 KLHL22 KNL1 KNSTRN KPNA4 KRABD3 KRT13 KRT6A KYNU LAMA3 LARP1B LCN12 LDHA LDLRAP1 LENG8 LIPE LMAN1 LMTK1 LONRF2 LRIG3 LRP3 LRPPRC LRRC4B LRRC56 LRRC8B LRSAM1 LSM10 LSM11 LSM7 LTB4R LTN1 LUC7L LY6G5B LY6G5C LYL1 LYPLA1 MADD MAGEE1 MAP1LC3A MAP1S MAP3K13 MAP4K3 MAP4K4 MAP4K5 MAP6 MAPK6 MARK1 MASTL MATCAP1 MBD3 MBLAC1 MCM10 MCM8 MCOLN1 MCRIP1 MDM2 MEAK7 MED16 MED9 MEGF8 MET METTL15 MFAP3 MFN1 MICAL1 MIF4GD MIGA2 MKI67 MKLN1 MOCOS MORN3 MPZL2 MRPL19 MRPL38 MRPL41 MRPS22 MS4A8 MSH2 MSH6 MSI1 MT-CO1 MT-CO2 MT-CYB MT-ND1 MT-ND2 MT-ND3 MT-ND4 MTBP MTDH MTG1 MTPN MUC21 MVB12B MXD4 MYEOV MYNN MYO1E MYPOP MZF1 NAA15 NAA50 NAA60 NAB1 NAGLU NAIF1 NAP1L2 NAP1L5 NAPG NAT9 NBEAL1 NBN NCALD NCAM1 NCAPG NCK1 NCKAP1 NCOA5 NDC1 NDUFA3 NDUFS7 NEIL1 NEIL2 NEIL3 NEK7 NETO2 NEU1 NEURL4 NFASC NFAT5 NFE2L3 NFXL1 NISCH NLRP1 NMD3 NOC4L NOL12 NOVA2 NPDC1 NPEPL1 NPM1 NPR1 NPW NPY NRAS NRF1 NRGN NRIP2 NRSN2 NSD3 NSG1 NSMCE2 NUAK2 NUDCD1 NUDT2 NUDT21 NUF2 NUFIP2 NUP107 NUP35 OAZ1 OGDHL OLFM1 OPA1 ORAI2 OSBPL3 OSBPL8 OSGIN2 OTUD4 OTUD6B OXLD1 OXR1 P3H3 P4HA1 PACSIN1 PAFAH1B2 PAIP1 PALB2 PANX1 PAPPA PAQR3 PARP14 PARVB PATJ PAWR PAXX PBXIP1 PCBP3 PCSK1N PCSK2 PDCD10 PDLIM5 PDS5A PDZD4 PDZD8 PEX13 PEX16 PEX39 PEX6 PGPEP1 PHC3 PHF23 PHF6 PHLDB3 PI4KB PIK3C2A PIK3R4 PIN1 PISD PITPNA PKD1 PKIG PKN2 PLA2G2D PLA2G6 PLCD4 PLD3 PLEKHA5 PLEKHA6 PLEKHB1 PLK4 PLOD2 PLS3 PMM2 PMPCA PNMA3 PNMA6A PNPLA6 PNPLA7 PNPT1 POFUT3 POLQ POMK PPAT PPFIA1 PPFIBP1 PPIA PPOX PPP1R10 PPP1R12C PPP1R3B PPP1R3C PPP1R3F PPP2R3A PPP2R3B PPP3CA PPP6R2 PRAF2 PRAM1 PRC1 PRDM11 PRELID2 PRKAR1B PRKCG PRKCI PRKDC PRMT3 PROCA1 PRPF40A PRR11 PRR22 PRRG1 PRRT1 PSD3 PSMC1 PTBP3 PTCH2 PTER PTGDR2 PTGES PTGES2 PTK2 PTPN14 PTPRN2 PTPRS PXYLP1 PYGL QSER1 QTMAN QTRT1 QTRT2 RAB11B RAB11FIP3 RAB24 RAB27B RAB3C RAB4B RAB6B RABGAP1L RABL6 RACGAP1 RAD51AP1 RAD54B RAI2 RALGPS2 RAP1GAP2 RAPGEF2 RAPH1 RARS1 RASGRP2 RBBP8 RBL1 RBM10 RBM12 RBM15 RBM27 RBM41 RBMXL1 RCAN2 REC8 RECQL5 REEP2 REEP3 RELL2 REM2 RET REX1BD RFNG RFX1 RFX2 RFX6 RGS7 RIF1 RIGI RIMBP2 RLF RMND5B RNASEH2C RNASEK RNF13 RNF139 RNF141 RNF167 RNF169 RO60 ROGDI RPE RRAGA RRAS2 RRN3 RTL5 RTN1 RUNDC3A RWDD2A RXRB RYK S100A1 S100A2 SACK1A SACK1B SACK1D SAFB2 SAMD9 SAMD9L SASS6 SAT2 SBF2 SCAMP5 SCG2 SCML4 SCN1B SCN3B SCNN1D SCRN2 SCX SDAD1 SDK2 SDSL SEC24B SEL1L SELENOM SELP SEMA3C SEMA3G SENP3 SEPTIN1 SEPTIN10 SERP2 SERPINF2 SEZ6L SGF29 SGMS2 SGO1 SGO2 SGSH SGSM2 SGTA SH2B1 SH2D3C SIKE1 SINHCAF SLAMF9 SLC10A7 SLC16A13 SLC25A11 SLC25A24 SLC25A34 SLC25A44 SLC25A45 SLC25A6 SLC26A11 SLC27A3 SLC29A4 SLC2A8 SLC30A1 SLC30A9 SLC38A10 SLC38A11 SLC38A12 SLC38A2 SLC39A10 SLC39A3 SLC39A8 SLC43A2 SLC5A3 SLK SLURP1 SMAD1 SMC4 SMCO2 SMDT1 SMG1 SMIM32 SMIM5 SMPD1 SMPD2 SNCA SNPH SNRNP70 SNX6 SOBP SOCS2 SOWAHA SPATA24 SPATA2L SPATC1L SPCS3 SPDL1 SPG11 SPIRE2 SPOPL SPPL2B SPRN SPRR1B SPRR2D SPRYD3 SPTBN4 SPTLC1 SPTLC3 SPTY2D1 SRD5A1 SREBF1 SRFBP1 SRGAP1 SRPK1 SRPK3 SSBP4 SSR3 SST SSTR5 ST3GAL2 STAMBP STAT1 STIL STK3 STK40 STRN STYX SUGCT SYN1 SYNE2 SYNGR1 SYNGR3 TAF1A TAMM41 TANC1 TANK TATDN1 TBC1D13 TBC1D17 TBCC TBCCD1 TBK1 TBKBP1 TBL1X TBL1XR1 TC2N TCAP TCEA1 TCEAL3 TCEAL5 TCF20 TCTA TEKTIP1 TEPSIN TES TFPT THAP7 THUMPD3 TICRR TIFA TIMM13 TIMM23B TLE2 TMA16 TMCC1 TMCC2 TMEM106B TMEM121 TMEM132E TMEM150C TMEM151A TMEM175 TMEM184C TMEM198 TMEM201 TMEM203 TMEM240 TMEM41A TMEM59L TMEM74B TMEM86B TMEM87A TMEM88 TMEM8B TMEM94 TMF1 TMOD3 TMPPE TNFRSF4 TNNT1 TOM1L2 TOP2A TP53I13 TPGS1 TPPP3 TPX2 TRAF3IP2 TRAF6 TRAPPC14 TRIM32 TRIM39 TRIM46 TRIM5 TRIM59 TRIM68 TRNT1 TRPS1 TSPAN7 TSPOAP1 TSPYL2 TTC27 TTK TUSC1 TUT7 TXNRD2 TXNRD3 U2AF1L4 U2SURP UACA UBA5 UBE2J2 UBE3A UBOX5 UBR4 UBXN6 UCHL5 UCN3 UGGT1 UGGT2 UHMK1 UNC119 UQCR11 USP20 USP24 USP25 USP27X USP3 USP37 USP53 UTP25 VAMP2 VASH1 VAT1 VEZT VGF VPS9D1 VRK2 WDFY1 WDHD1 WDR18 WDR24 WDR3 WDR76 WHRN WIPF3 WNK4 WNT10B WNT4 XAB2 XPOT XRCC2 XRN1 XRN2 YAP1 YEATS2 YES1 YIF1B ZBED2 ZBED6 ZBTB38 ZBTB4 ZBTB41 ZBTB48 ZC2HC1C ZDHHC1 ZDHHC11B ZDHHC14 ZGLP1 ZMYM1 ZNF143 ZNF146 ZNF148 ZNF32 ZNF358 ZNF414 ZNF428 ZNF460 ZNF467 ZNF517 ZNF575 ZNF580 ZNF644 ZNF653 ZNF672 ZNF678 ZNF688 ZNF689 ZNF692 ZNF747 ZNF76 ZNF770 ZNF771 ZNF775 ZNF786 ZSWIM7 ZWILCH

Column: elife-101619-supp1.xlsx-Table_B-Unnamed_11
Genes (166): ABCC5 AFG2B ALOX12 ARL2 ARRDC4 ASB9 B4GALNT4 C11orf68 C1orf52 C7 C9orf40 CDK5RAP1 CELF5 CFAP157 CKMT1B CLK1 COPRS CPLX1 CTH DAPK1 DDX56 DNAJC9 DRG2 DUSP12 EMC6 ERLIN2 ERVK3-1 EVI5L FOXD4 GAS2 GATA6 GLIS1 GMIP GOLM1 GPC2 GPR35 GRIK1 GRTP1 GTPBP3 HAUS8 HELLS HEY1 HINFP HNRNPDL HSF4 IFRD1 IFT80 INO80C INO80E IRF3 KCNC3 KHDC4 KIN KRABD4 LAMP2 LGALSL LIN37 LMNB2 LMNTD2 LRRN2 LSM7 LUC7L3 MAMDC4 MAPK8IP2 MDM4 MED31 MINK1 MIS18BP1 MITD1 MOK MORN5 MPG MPHOSPH6 MRPL40 NAT9 NELFA NHLRC4 NOAZFP NOX1 NOXA1 NSMCE4A NUDT13 NUDT6 NUP58 OFD1 ORC2 PABIR2 PAQR6 PIGA PIGL PIK3IP1 PMM1 POLG2 PPP5C PRICKLE3 PRPF39 PRSS27 PVR RAB41 RBM25 RHOV RIOK3 RNASEK RNF168 RNF8 RNPC3 RPAIN RPS6KA4 RRM2 SAP30BP SESN1 SLC25A29 SPAG16 SPMIP4 SPPL2B SRC SRSF6 STAP1 STEEP1 SUGP1 SYNJ1 TBL1Y TDP2 TGDS TIGD6 TMEM100 TMEM221 TP53 TRMT13 TRNAU1AP TSEN54 TSLIG3C TXN2 UBE2G2 UPF3A UPF3B VCF2 VCPKMT VGF VN1R1 VOPP1 VPS29 WDR53 YAE1 ZFHX4 ZFP28 ZFPM1 ZGRF1 ZNF100 ZNF112 ZNF222 ZNF320 ZNF418 ZNF419 ZNF433 ZNF440 ZNF518A ZNF530 ZNF550 ZNF565 ZNF600 ZNF668 ZNF701 ZNF793 ZNF875 ZP1

Column: elife-101619-supp1.xlsx-Table_B-Unnamed_12
Genes (176): ABCA8 ACVR1 ADAMTS6 ADGRF4 ADPRH AK1 AKR1B1 ALKBH1 ANGPT2 ANGPTL4 ANKRD6 APOD ARHGAP28 ASGR2 BASP1 BBC3 BCHE BEX4 BICC1 BLMH C1GALT1C1L CDC37 CDH6 CFAP157 CFAP73 CFDP1 CGB5 CHST1 CHST14 CLDN9 CLRN3 CMTM3 CNTN1 COLEC12 COMMD1 COMMD10 CPA6 CPNE8 CSK CSRNP1 CTSO CXCR4 CYTL1 DGKQ DPP3 DYNC1I1 DZIP1L EBF4 ECH1 EDNRA EGFLAM EID2B ENTPD8 EPCAM EPDR1 ERRFI1 EZH2 F5 FAM120C FAM180A FAM20A FGL1 GABARAPL2 GDPGP1 GJA1 GLT8D1 GLUD2 GPC3 GPR173 GPR176 GPX3 GRB14 GRP GSDME GUCY1A2 GULP1 H2BC7 HECTD2 HTRA3 IGSF21 IKBIP IL1RAP INAFM2 INHBB ITGAV KCNJ15 LANCL2 LBH LCN1 LETM2 LGR6 LGSN LPL LRCH2 LRFN1 LRRC26 LRRC61 LSS MATN3 MDGA1 MFAP2 MID2 NCLN NR1D1 NRP1 NT5E OPN1SW OSBPL1A P4HA3 PCDHB2 PCDHB5 PCDHB6 PCOLCE2 PDE1B PDE9A PDK4 PIDD1 PINLYP PIP4P2 PLAT PLCXD3 PLEKHJ1 PLOD2 PPP1R3B PRDM5 PRR15L PTPRD PXDC1 PYGO1 RAI14 RAMP1 RCE1 RECK RGS2 RGS4 RHOQ RND2 RNF217 SERPINA5 SERPINE1 SGCE SLC16A7 SLC22A4 SLC2A3 SLC52A3 SORCS2 SPRY1 STARD3NL SUSD5 SVBP SVEP1 SYN2 TCEAL7 TCF7L1 TCIM TCN2 TDRP TMEM17 TMEM42 TMEM45A TMSB15A TMUB1 TSPAN5 TXNDC9 UPK1B VCAN VPS35 ZBTB7A ZFHX4 ZNF22 ZNF300 ZNF331 ZNF334 ZNF528 ZNF662 ZNF677

Column: elife-101619-supp1.xlsx-Table_B-Unnamed_13; elife-101619-supp1.xlsx-Table_D-Unnamed_52
Genes (22): AKR1C3 CCNI2 CD47 CILP DDIT4L DERA GGCT KAZALD1 MEIS2 PDLIM3 PRDM6 PSMB8 PTH1R PTX3 RAB34 RTP4 SATB2 SH2D3A SNAI1 SYNDIG1 TRIM21 VAMP8

Column: elife-101619-supp1.xlsx-Table_B-Unnamed_14
Genes (310): AARD ACACB ACAP1 ACTL8 ADA ADRA1B ADRA2B ANXA1 ARC ARHGAP26 ARL4D ARX ASS1 ATP2C2 ATP5IF1 AURKA B4GALNT3 BAK1 BARX1 BATF BCHE BEX2 BPIFB2 BTBD17 BTLA C19orf18 C4BPA C5AR2 C5orf34 C6orf136 C9orf152 CACNA2D2 CAPN5 CCDC159 CCL22 CCL4 CCNE1 CD2 CD247 CD3D CD3E CDC25B CDH18 CDKN2A CDKN2B CEACAM21 CGA CHCHD7 CHD7 CHODL CHRNA10 CIAO1 CILP2 CLCN4 CLDN6 CMSS1 COL4A4 COQ4 CRTAC1 CRYBG2 CSN3 CST7 CTLA4 CTSW CXCR3 CXCR6 CXXC5 CYFIP2 DAGLA DDA1 DIAPH2 DIO2 DKC1 DLGAP3 DMRT3 DPYSL5 DRAM1 DTNA E2F1 EFCAB6 ELAPOR1 ELOVL7 EN1 ENKD1 ENOX1 ENTREP1 EPHB1 EPHB2 EPHX4 ERFE ERICH3 ESPL1 ESR1 EXPH5 FAM110B FAM149A FASLG FBXL16 FGL1 FOXP3 FSTL3 FZD10 GAL GAL3ST3 GALNT10 GALNT4 GFOD1 GFRA4 GGH GGT7 GLIS2 GLT8D1 GMPS GPR18 GPR19 GPRIN2 GREB1 GZMA H3C1 HERC5 HIF3A HLA-DMB HMG20B HOXA2 HPDL HTR3A ICOS IDNK IGF2BP1 IGSF1 IGSF6 IHH IL20RA IL32 INAVA INHBE IQCH ITGA7 ITPRID1 KCNH2 KCNIP3 KCNJ12 KCNK3 KCNK6 KCNRG KDM4B KLHL30 KLK5 KLRG2 KRT83 L1CAM LGALS7B LGI2 LIN28B LMO1 LMO3 LRFN1 LRP8 LRRC26 LRRC36 LRRC8D LSM7 LTA MAFA MAGEA3 MAGEA4 MAL MAP7D2 MAST1 MBOAT2 MED11 MGAT4A MGST2 MIX23 MLPH MSX1 MTFR2 MTHFD2 MUC15 MXD1 MYDGF NCCRP1 NCMAP NCOR2 NDUFA11 NFIC NHERF2 NKAIN1 NKG7 NMU NOL4L NPTX2 NR6A1 NUDT18 NXNL2 ONECUT2 OTUD1 OVGP1 P2RX4 PAIP2B PARVG PCOLCE2 PDCD1 PDCL2 PEMT PIERCE2 PLA2G10 PLAC1 PLCD4 PLPP2 PLSCR1 PNMA2 POU3F3 PPP1R1A PRELID2 PRELID3A PRKAA2 PSD3 PSTPIP1 RAB29 RAB39B RAC3 RASAL1 RASL10B RHBDD3 RILPL2 RNF213 RNF223 RPP40 RSPO4 S100A5 SARS2 SAT2 SCAND3 SCGB1D2 SCGB2A1 SCGB2A2 SCML2 SCRN1 SEC61B SERF2 SHH SHISA9 SIRPG SIX1 SLC16A1 SLC25A19 SLC25A35 SLC25A43 SLC38A1 SLC39A5 SLC47A1 SLC5A1 SLC6A2 SLIT1 SNTA1 SPACA6 SPACDR SPAG4 SPATA18 SPDEF SPDYE3 SPG7 SRARP SRPX SRR SSR4 STX18 STX1A SYTL1 TAF4B TBC1D31 TCFL5 TEKT4 TFF3 THRB TIGIT TJP3 TLDC2 TLX1 TMED6 TMEM114 TMEM150A TMEM210 TMEM259 TMEM41A TMEM63C TMPRSS6 TNFRSF14 TNFSF12 TOX2 TREH TRIM46 TRPM4 TTC12 TTC8 TUBB4A TXNDC11 UCHL1 UST VMAC WFDC1 WFS1 WNT3 YBX2 ZAP70 ZDHHC1 ZG16B ZNF683 ZNF688

Column: elife-101619-supp1.xlsx-Table_C-Unnamed_1
Genes (10): BCL2L14 CALM1 CBARP CLEC2D HSPB6 MAP1A NBAS PTPN6 TLL1 ZHX3

Column: elife-101619-supp1.xlsx-Table_C-Unnamed_2
Genes (10): ATG4A CD24 GARS1 MCTS1 NANOS1 PDP1 PGK1 QPRT VDAC1 ZIC2

Column: elife-101619-supp1.xlsx-Table_C-Unnamed_3
Genes (10): ADAMTS12 CTU1 IL1B MICOS13 MRPL54 NDUFA11 NDUFB7 NPIPB4 RFXANK SRSF3

Column: elife-101619-supp1.xlsx-Table_C-Unnamed_4
Genes (10): ALG14 ALOX12 DPP7 ENO3 GSR LBX2 METTL27 MRPL37 MRPL58 NOL11

Column: elife-101619-supp1.xlsx-Table_C-Unnamed_5
Genes (10): ACADM BBOX1 CLDN10 CRB3 FLRT3 KL MAP7 RAB3IP SLC1A1 VWA8

Column: elife-101619-supp1.xlsx-Table_C-Unnamed_6
Genes (10): CD101 CEP135 GNG12 LPIN3 PLAT REXO2 SCMH1 SDF4 SMS WEE1

Column: elife-101619-supp1.xlsx-Table_C-Unnamed_7
Genes (10): CCDC137 CLEC3B EEF1E1 GAGE2A HILPDA LPCAT1 LYSET PES1 UCK2 YBX1

Column: elife-101619-supp1.xlsx-Table_C-Unnamed_8
Genes (10): ANLN BEX4 DKK1 ERO1A GNG7 KNL1 S100A16 STEAP1 TLE1 TMEM125

Column: elife-101619-supp1.xlsx-Table_C-Unnamed_9
Genes (10): ALDH7A1 CD151 ISM2 LONRF3 PAPPA PARVA RNF8 SLC9A9 SNAI1 TMEM217

Column: elife-101619-supp1.xlsx-Table_C-Unnamed_10
Genes (10): AADAC ACOT13 ANKRD13A AP1S2 CLDN4 CUX1 FCGBP ISG20 NOL7 WTAP

Column: elife-101619-supp1.xlsx-Table_C-Unnamed_11
Genes (10): B3GNT8 ENTHD1 H3C10 KIF18A KIF23 PNPLA7 SACK1A SLC43A2 SOCS2 TMOD3

Column: elife-101619-supp1.xlsx-Table_C-Unnamed_12
Genes (10): C1orf52 C7 CPLX1 DRG2 MOK RNF8 RPAIN TDP2 UPF3A ZNF565

Column: elife-101619-supp1.xlsx-Table_C-Unnamed_13
Genes (10): ADAMTS6 AKR1B1 CGB5 CLRN3 DYNC1I1 EGFLAM GLT8D1 PCOLCE2 SERPINE1 UPK1B

Column: elife-101619-supp1.xlsx-Table_C-Unnamed_14
Genes (10): CCNI2 CD47 CILP GGCT KAZALD1 PSMB8 RAB34 RTP4 SNAI1 SYNDIG1

Column: elife-101619-supp1.xlsx-Table_C-Unnamed_15
Genes (8): ASS1 B4GALNT3 CD3D GPRIN2 IGSF1 L1CAM MBOAT2 SLC47A1

Column: elife-101619-supp1.xlsx-Table_D-Table_D
Genes (98): ACSM6 ALDH1L2 ANXA5 ANXA6 APOL1 ATAT1 ATP8B2 BEND5 BOC CACNA2D1 CASQ1 CASQ2 CCDC80 CCL15 CD109 CFAP44 CNRIP1 COL14A1 CPXM2 CRYAB CYTH3 DCHS1 DDX1 DEGS1 DIXDC1 DPYSL2 ECM1 ECRG4 EFEMP1 EVC FERMT2 FHL1 FLNC FMOD FXYD6 GAS6 GHR GXYLT2 HEYL HNF1B HSPB6 HSPB7 HTRA1 ITGA7 JAM3 KANK4 KLK5 KLK6 LAMA2 LIPM LRP1 LRRC32 MAP1A MAP1B MEOX2 MFAP4 MSRB3 MYLK NAP1L3 NCAM1 NEGR1 NRP2 OGN OVGP1 OXCT1 P4HA3 PATZ1 PDE1A PDLIM3 PIK3C2B PLA2G2F POLR3G PPARG PPFIBP2 PRELP PRKG1 PSCA PTGIS PTPRD RHBG RHOJ SCARF2 SGK2 SGTB SHISAL1 SLC9B2 SPARCL1 SPON1 TBX3 TEKT5 TGFB1I1 TIPE3 TLL1 TPM1 TSHZ3 UACA ZNF521 ZSCAN9

Column: elife-101619-supp1.xlsx-Table_D-Unnamed_2
Genes (254): A2M ACOXL ACSM6 ACTA2 ACTC1 ACVRL1 ADAM12 ADAMTS10 ADAMTS12 ADAMTS16 ADAMTS2 ADGRL4 AEBP1 ALDH1L2 ANKRD22 ANXA2 ANXA5 ANXA6 AOC3 AOX1 APCDD1L APOL2 ARHGAP31 ARL4C ATAT1 ATP1A4 ATP8B2 BCL6B BEND5 BNC2 BOC CACNA2D1 CADM3 CALD1 CALHM5 CAPN2 CAPN5 CASQ1 CASQ2 CCDC80 CCL15 CD109 CD248 CDH11 CERCAM CFL2 CHRD CHRDL2 CLEC11A CLIP3 CNN1 CNRIP1 COL14A1 COL16A1 COL1A1 COL1A2 COL3A1 COL4A2 COL5A1 COL6A1 COL6A2 COL6A3 COL8A1 COL8A2 COLEC12 COMP COX7A1 CPXM1 CPXM2 CRMP1 CTHRC1 CXCL12 CYP4F8 CYS1 DACT1 DACT3 DCHS1 DCLK1 DCN DDR2 DES DHRS2 DIXDC1 DPYSL2 DPYSL3 EBF1 ECM2 ECRG4 EFEMP1 EMILIN1 EMP3 FAM110B FAM180A FAM20A FAM20C FAP FBLN5 FBN1 FBP1 FBXL7 FGFR1 FHL1 FKBP9 FLNC FMOD FN1 FNDC1 FXYD6 GALNT15 GALNT17 GAS6 GATA2 GFPT2 GLI2 GLIPR2 GLT8D2 GNG2 GPC6 GPR4 GXYLT2 GYPC HEPH HEYL HHIPL1 HID1 HNF1B HPSE HSPB2 HSPB7 HTRA1 HYCC1 IRAG1 ISLR ITGA11 ITGA7 JAM2 JAM3 KATNAL1 KCNJ8 KIAA1755 KIF26A KIRREL1 KLK6 KLK8 LAMA2 LDB2 LENG8 LGI2 LHFPL6 LIX1L LMCD1 LMOD1 LOX LRRC32 LZTS1 MAP1A MAP1B MEF2C MN1 MRC2 MRGPRF MSRB3 MXRA7 MXRA8 MYC MYH11 MYLK MYO5A NAP1L3 NCAM1 NEGR1 NR3C1 NRP2 NUDT10 OLFML1 OLFML2B OLFML3 OMD P4HA2 P4HA3 PAPSS2 PCOLCE PDE3A PDGFRB PDLIM3 PID1 PLA2G2F PLA2G5 PLN PODNL1 PPFIBP2 PRELP PRKG1 PRUNE2 PTGIS PTPRD PXDN RAB3IL1 RASL12 RBM24 RCN3 RHOJ RSPO3 SACS SAMD14 SCARF2 SCN1B SCNN1G SERPINF1 SGCD SGTB SLC4A1AP SMOC2 SNED1 SPARC SPARCL1 SPINK1 SPON1 SPON2 SSC5D SSH3 ST3GAL6 SYNC SYNDIG1 SYNM SYNPO2 SYT11 TAGLN TBX3 TCEAL7 TEAD4 TEK TEKT5 TGFB1I1 TGFB3 THY1 TIE1 TIMP2 TIPE3 TMEM100 TNS1 TOX3 TPM1 TPM2 TTLL3 VCAN VIM VSIG2 VSTM4 ZEB1 ZFHX4 ZNF443 ZNF469 ZNF521

Column: elife-101619-supp1.xlsx-Table_D-Unnamed_4
Genes (36): APOBEC3G BLK CD3D CD3E CD40LG CD52 CD6 CD74 CD79A CD8B CD96 CIRBP CTSW CXCL9 FCRLA GFI1 GRAP2 HLA-DRA IFNG IL24 ITK JCHAIN KLRB1 KRT17 PLAC8 SAA1 SH2D1A SPOCK2 STAT4 TBC1D10C TBX21 TCL1A TESPA1 TIPE2 TOX TRAT1

Column: elife-101619-supp1.xlsx-Table_D-Unnamed_6
Genes (99): ACAP1 APOBEC3D APOBEC3G BCL11B BLK BTLA C16orf54 CCL5 CCR7 CD19 CD2 CD247 CD27 CD3D CD3E CD3G CD40LG CD48 CD5 CD52 CD69 CD7 CD8A CD8B CD96 CIITA CTSW CXCL9 CXCR3 CXCR6 EOMES FASLG FCER2 FCMR FCRL3 FCRL5 FCRLA GFI1 GPR171 GPR18 GZMA GZMK HLA-DMA HLA-DMB HLA-DPB1 HLA-DRA ICAM3 ICOS IKZF1 IL2RB IL2RG IL7R ITK JAML KLRB1 KRT14 LCK LST1 LY9 MAL MAP4K1 MS4A1 NCOR2 NKG7 PCP2 PDCD1 PLAC8 PRF1 PRKCB PRKCQ PTPN7 PTPRC PYHIN1 S1PR4 SAA2 SAA2-SAA4 SELL SEPTIN1 SH2D1A SIRPG SIT1 SLA2 SLAMF1 SLAMF6 SLAMF7 SPIB SPN SPOCK2 STAT4 TBX21 TESPA1 THEMIS TIGIT TOX TRAF3IP3 TRAT1 UBASH3A WAS ZAP70

Column: elife-101619-supp1.xlsx-Table_D-Unnamed_8
Genes (129): ADAM12 ADAMTS12 ADGRF5 AIF1 AK6 ANGPT2 ANKRD61 ATP5MC1 ATP5ME BAX BLOC1S1 BRMS1 C19orf53 CBY1 CCDC12 CD52 CENPH CENPS CIAO2B CIRBP COA3 COL1A1 COL4A2 COX7C CTU1 DRAP1 EDF1 ELOB ELOF1 FAM32A FBXL18 FCGR3B FLYWCH2 FRG1 GEMIN6 GGCT GMFG GPN3 GPR4 H2AZ1 HDGFL2 HIGD2A HLA-B HPF1 HSD17B10 IFT25 IL1B ISY1 ITGA5 KGD4 LDHAL6B LOXL2 LSM6 LSM7 MAGOH MICOS13 MIX23 MLANA MPC1 MRPL22 MRPL52 MRPL54 NDUFA1 NDUFA11 NDUFA13 NDUFA2 NDUFB1 NDUFB2 NDUFB4 NDUFB7 NDUFC1 NDUFS3 NDUFS7 NID2 NOX1 NPIPB3 NPIPB4 NR2C2AP NTHL1 NUTM2G PABPN1 PAPPA PAXX PDXP PEAR1 PET100 PLAAT4 PLEKHJ1 PLPPR4 POLE4 POP7 PPIH PQBP1 PRB4 PROK2 PRSS48 PSMA4 PSMB8 PSME1 PYM1 RBX1 RFXANK RGS1 RPP25L RPS9 SEC61B SEM1 SNRPD3 SNU13 SPATA31G1 SPDYE1 SPDYE2 SPDYE5 SRP19 SRSF3 SS18L2 STEEP1 SVBP SYF2 TARDBP TIMM13 TMEM208 TOMM22 TPGS1 TPRKB TRAPPC5 TRMT112 UBXN1 WDR83OS

Column: elife-101619-supp1.xlsx-Table_D-Unnamed_10
Genes (142): ADAMTS12 AIF1 ALKBH2 ALYREF ANKRD61 ARPC4 ATP5MC1 ATP5ME ATP5PD ATP5PO AURKAIP1 BLOC1S1 C19orf53 CBX3 CBY1 CCDC12 CD3D CD93 CENPH CENPS CHCHD1 CIAO2B COA3 COL1A2 COL3A1 COL4A1 COL4A2 COL5A2 COMMD1 CTU1 CXCR1 DENR DPY30 DRAP1 EBLN2 EDF1 EEF1G ELFN1 ELOB ELOF1 FAM32A FBN1 FBXL18 FLYWCH2 FRG1 GPN3 GPR4 H2AZ1 HIGD2A HLA-B HLA-F HTATSF1 IFT25 IL1B ISY1 ITGA5 KGD4 KIRREL1 LAMTOR4 LDHAL6B LOXL2 LSM6 LSM7 LST1 MAGOH MICOS13 MRPL52 MRPL54 NDUFA1 NDUFA11 NDUFA13 NDUFA2 NDUFA6 NDUFB1 NDUFB2 NDUFB7 NDUFS3 NID2 NPIPB11 NPIPB3 NPIPB4 NPIPB5 NR2C2AP NUTM2G PABPN1 PAPPA PAXX PCDH17 PCDHGA10 PDF PDXP PEAR1 PEF1 PET100 PFDN6 PIN4 PLEKHJ1 PLPPR4 POLE4 POP7 PPIH PQBP1 PRB4 PROK2 PRSS48 PSMB10 PSME2 PTTG1 QTRT1 RBX1 RFXANK RGS1 RPP25L RPS11 SEC61B SEM1 SGTA SNRPD3 SPATA31G1 SPDYE1 SPDYE18 SPDYE2 SPDYE21 SPDYE5 SPRY4 SRP19 SRSF2 SRSF3 SVBP SYF2 TAF13 TARDBP TBCA TMEM208 TOMM22 TPRKB TRAPPC5 UBL5 UBXN1 UQCRQ WDR83OS ZMAT2

Column: elife-101619-supp1.xlsx-Table_D-Unnamed_12
Genes (124): ABHD8 AGAP9 AHCYL1 ALG14 ALOX12 ANKZF1 ARHGAP4 ARV1 ATOH1 ATP2A1 ATP5PB ATP5PD AVPR2 BCL10 BGLAP BMP2K BRICD5 BRIP1 CAPZA1 CASP3 CCDC78 CCRL2 CLCA1 CLK2 CLK3 CUL7 CYB5A DDX20 DMPK DNM1 DPP7 DRD4 ENDOV ENO3 ESCO2 FAM219B FDFT1 FSTL3 GCLM GIPC2 GNG5 GRSF1 GSR GUF1 HERC3 HOOK1 HOXC4 HOXC6 HOXD9 INAFM1 INSC KCND1 KCNJ14 KCTD1 KPNA2 LBX2 LRRC59 LRRC8D MARVELD1 MC1R MED13 MIER2 MRPL37 MRPL58 MRPS31 MTNAP1 MTUS1 NAT1 NCKAP5L NDC1 NEMP2 NOL11 NPEPPS OLFM2 ORC1 PARM1 PARS2 PAXX PCED1A PCOLCE2 PDE12 PDIK1L PDLIM4 PHF2 PIGF PLEKHA2 PMM2 POFUT2 PPP2R5A PSMB2 R3HCC1 RAB3IL1 RIMKLB RNF215 SALL1 SEMA6C SIPA1 SLC25A24 SLC30A9 SMARCD3 SPINK4 SRSF3 SSX2IP SUCLG2 SYAP1 TAOK2 TEX2 TLE6 TMEM184A TMUB1 TNNT1 TOX2 TPM2 TXNDC12 ULK3 UQCRFS1 USP20 WTIP YBX1 YJEFN3 ZBTB34 ZDHHC11 ZIC5 ZNF692

Column: elife-101619-supp1.xlsx-Table_D-Unnamed_14
Genes (561): A4GALT ABCB10 ABCD3 ABHD18 ACADSB ACOX1 ACTA2 ADAMTS10 ADAMTSL4 ADCY4 ADM5 ADSS1 ADSS2 AGAP6 AGER AGMAT AHCYL1 AKAP8L AKT3 ALG14 ALG6 ALYREF AMD1 ANGPTL1 ANKRD11 ANO7 AOC3 APBB3 ARFIP1 ARHGEF25 ARL4C ARMC5 ASAH1 ASB6 ASF1B ASIC3 ATN1 ATOH1 ATP2A1 ATP5PB ATP5PD ATP6V1B2 ATPSCKMT ATXN2L AVPR2 AXL B3GNT6 BCAM BCL10 BGLAP BGN BIN3 BIRC5 BLZF1 BRCA1 BRD3 BRD4 BRIP1 BROX BTBD19 C4orf46 CA11 CALCOCO2 CAPN10 CAPRIN2 CAPZA1 CASP6 CAVIN1 CAVIN3 CCAR2 CCDC102A CCDC25 CCDC47 CCNB1 CCNC CCNF CCNG1 CD248 CDC20 CDC27 CDC42 CDC45 CDK4 CEPT1 CERCAM CHAMP1 CHD3 CHEK1 CHMP7 CHPF CHST12 CHST3 CHSY3 CIC CILP2 CKAP2 CLCC1 CLK2 CLK3 CLTC CNEP1R1 CNN1 CNOT7 CNTNAP1 COG2 COIL COL5A3 COMMD8 COP1 COX7A1 CPT1C CRIP2 CRMP1 CRYAB CSAD CSDC2 CSRP2 CTF1 CUL9 CYGB DACT3 DAPK3 DBN1 DCK DCPH1 DCTN6 DDAH1 DDOST DDX20 DDX39B DDX52 DEK DENND1B DENND4B DFFB DHX15 DHX16 DIPK1B DLAT DLG4 DMWD DNAH1 DNAJC15 DNM1 DNTTIP2 DPH7 DPP7 DR1 EBF4 EDEM3 EEIG2 EFEMP2 EFS EFTUD2 EGFL7 EHMT1 EIF2B3 EIF3I ELFN1 ELP3 EMID1 ENDOV EPHB6 ERI1 ESCO2 ETF1 EXO1 EXOC3L4 FABP4 FAF1 FAM177B FAM193B FAM234B FAR2 FASTK FASTKD2 FBXO28 FBXO7 FHL3 FLNA FLT4 FNBP1L FOXC1 FSCN1 GALNT3 GALNT7 GBP3 GCG GFM1 GGT5 GIGYF1 GIPC2 GLI2 GLMN GMFB GMNN GNG5 GOLPH3L GPR173 GPSM1 GRID2IP GRPEL2 GRSF1 GSKIP GSPT1 GSR GSTCD GTF2E2 GUF1 H2AZ1 HADHB HDAC10 HDAC7 HELZ HEPACAM2 HEYL HLX HMGCL HOMER3 HOOK1 HOOK2 HOPX HOXC4 HOXC6 HOXD11 HOXD8 HSD17B4 HSF4 HSPA8 HTRA3 IFITM10 IL13RA2 IL7 INAFM1 INSC INTS10 INTS3 INTS7 INTS9 IPO11 IRAG1 ISM1 ITGA5 ITGA7 ITLN1 JMJD7-PLA2G4B JPH2 KCND1 KCNE4 KCNJ14 KDM4B KIF15 KIF2A KLC1 KPNA2 KRTAP5-1 KYAT3 LAYN LBH LBR LBX2 LCN12 LENG8 LEPROTL1 LHFPL6 LIMK1 LMNTD2 LMOD1 LONRF1 LOXL1 LRBA LRCH4 LRRC26 LRRC59 LRRC8B LRRC8D LTBP3 LYSMD3 LZTS1 LZTS2 MAB21L2 MAD2L1 MAN2A2 MAP3K12 MAPK15 MATCAP1 MC1R MCM6 ME2 MED18 MED4 MEGF6 MEIS3 MEOX2 METAP1 MFGE8 MFHAS1 MGP MGST2 MICOS10 MIER2 MLLT11 MMAA MMP19 MPC2 MPRIP MRNIP MRPL11 MRPL19 MRPL20 MRPL37 MRPL39 MRPL58 MRPS7 MTF2 MTIF3 MTNAP1 MTUS1 MXRA8 MYL9 MZF1 NAT1 NCKAP5L NDUFC1 NEK4 NEK8 NME1 NMNAT1 NOL11 NOP14 NOTCH3 NPEPPS NPR2 NSF NSG1 NTM NUDT17 NUDT18 NUMA1 NUMBL NUP54 NXN ORC1 P4HA3 PACRGL PACS1 PALB2 PAQR6 PARPBP PAXX PBK PDE12 PDGFRB PDLIM7 PDS5A PELP1 PGM2 PHB1 PHF1 PHF2 PHF21A PI4K2B PIAS3 PIP5K1C PLCG2 PLEKHB2 PLK4 PLPBP PLPP7 PLPPR2 PODN POFUT2 POLDIP2 POLR2B POP1 POR PPA2 PPP1R35 PPP2CB PRDM15 PRKRIP1 PRPF40B PRPSAP1 PRR12 PRX PSMA5 PSMB2 PSMB3 PSMD12 PSME3 PTGIR PTP4A2 PUDP QRICH2 QRSL1 QSOX2 RAB3IL1 RAB9A RABGAP1 RABL2A RAI1 RARRES2 RARS1 RBBP4 RBM47 RCHY1 REEP4 REG4 REP15 RFFL RIMKLB RIPOR1 RMI1 RNF215 RNF224 RPAP2 RPP14 RPS6KA1 RRM1 RSBN1 RTL5 RTL8B S1PR3 SARAF SART1 SCARF2 SCGB2A1 SCN1B SCP2 SDHB SDHC SEMA4C SEMA6C SEMG1 SEPTIN4 SETDB1 SFSWAP SGO1 SHANK3 SIN3B SIPA1 SKA2 SLBP SLC25A24 SLC2A3 SLC30A6 SLC35A3 SLC39A13 SLC39A14 SLC43A3 SLC4A3 SLC71A1 SNAPC4 SNRNP25 SNRNP70 SNX7 SPAG5 SPINK4 SPOCD1 SPOCK1 SPON2 SRP72 SRP9 SRSF1 SRSF7 SSX2IP ST7L STMN1 STT3B SUCLG1 SUCLG2 SUGT1 SULF1 SUZ12 SYDE1 TACO1 TAF1B TAMALIN TAOK2 TBC1D13 TBC1D14 TBC1D17 TCF7L1 TEFM TEX2 TGFB1I1 THBS3 TIGD2 TIMP2 TJAP1 TMED5 TMEM165 TMEM200B TMEM33 TMSB4X TMUB1 TNNI3 TNNT1 TPM2 TPM3 TPSG1 TRA2B TRIM37 TRMT1 TRMT61B TRO TRUB1 TSC1 TSPAN4 TUBB6 TUT1 TXNDC12 UBE2D2 UBE2D3 UBE2E2 UBE2K UBTD1 ULK1 UQCRFS1 UQCRQ USP1 USP20 USP33 UTP18 UTP6 VANGL1 VASN VAV3 VCF1 VEZF1 VIM VPS37A WBP1 WBP4 WDR27 WDR83 WTIP XPO7 YBX1 YJEFN3 YLPM1 YRDC ZCCHC17 ZDHHC11 ZFYVE19 ZFYVE27 ZG16 ZIC2 ZMYND19 ZNF133 ZNF316 ZNF385A ZNF428 ZNF592 ZNF644 ZNF692 ZNF724 ZNHIT3 ZW10 ZYG11B ZZZ3

Column: elife-101619-supp1.xlsx-Table_D-Unnamed_16
Genes (226): A2M ABCG2 ABHD17B ACAA2 ACADM ACAT1 ACVRL1 ADCY9 ADGRF5 ADGRL4 AFTPH AGAP6 ALDH6A1 ALG11 AMOT ANK3 AQP1 ARHGAP31 ARHGEF12 ASTN2 ATP11A AUH AURKB BBOX1 BKGD BLTP1 C1R CALCRL CCDC154 CCDC186 CCDC57 CCNL2 CD34 CD93 CDADC1 CDC14B CDCA3 CDH13 CDKL2 CDS1 CENPA CEP68 CERT1 CHRM3 CLCN5 CLDN10 CLTRN CPLANE2 CPT2 CRB3 CREBBP CREBRF CRYGS CRYL1 CUBN CX3CL1 CYFIP2 CYP4A22 CYYR1 DDAH1 DMGDH DMRTA1 DNAJB14 DNHD1 DOCK9 EDNRB EFCAB14 EFNB2 EHHADH EIF4EBP2 EMCN EPAS1 ERG ESAM EZR F2RL1 FBF1 FBXL5 FBXO3 FCHO2 FLT1 FNBP1L FREM2 GAB1 GAREM1 GBA3 GIMAP6 GIPC2 GNRH1 GSDMB HADHA HECTD1 HERC1 HIBCH HJURP HNMT HOOK1 IMPA2 INSR IQGAP2 ITGA6 ITPRID2 KAT2A KCNN3 KDR KL LDB2 LEPROTL1 LNX2 LRP2 LUC7L LYRM7 MAML2 MAP7 MAST4 MAT2B MKLN1 MMRN2 MMUT MOB3B MRPL49 MSS51 MTM1 MTREX MYCT1 NBR1 NPAT NPR3 OSBPL1A OTUD7A PABPC1L PAFAH2 PAIP2B PANK1 PAQR5 PATJ PCCA PDGFD PECR PIK3R3 PLEKHF2 PLPP1 PLPP3 PODXL POLK PPM1A PRKAA2 PRSS53 PTH1R PTPRB RAB3GAP2 RAB3IP RAD17 RAPGEF4 RASIP1 RBM47 RBSN RC3H2 RETSAT RGP1 ROBO4 RPS6KA2 RUNDC3B S1PR1 SAA1 SAA2 SAP30L SAPCD1 SCP2 SEC24B SECISBP2L SELENOP SENP8 SGCB SHE SHROOM4 SKIC3 SKP1 SLC16A12 SLC16A9 SLC1A1 SLC22A2 SLC25A4 SLC27A2 SLC3A1 SLC47A1 SNX13 SNX2 SNX29 SNX30 SORBS2 SOWAHB SPATA18 SPOPL SPTBN1 ST6GALNAC3 STK32B SUCLA2 SYDE2 TACC1 TAL2 TBC1D19 TEK TEPSIN TIMP3 TLN2 TMEM125 TMEM192 TMEM204 TMEM38B TOM1L1 TPRG1L TRIP11 TRMT1L TRPM3 TTLL3 U2AF1L4 UBE2C UFSP2 USP8 VPS41 VWA8 VWF WAC WDR72 ZNF692

Column: elife-101619-supp1.xlsx-Table_D-Unnamed_18
Genes (213): A1CF A2M ACAA2 ACADM ACADSB ACVRL1 ADCY9 ADH5 AFG3L2 AFTPH AGAP6 AGER AGGF1 ANK3 AP3B1 API5 APOLD1 AQP1 ARHGAP5 ARHGEF12 ARHGEF28 ASIC3 ASTN2 ATXN1L AUH AURKB BBOX1 BKGD C1S C1orf210 CAVIN2 CCDC121 CCDC154 CCDC186 CCNL2 CD34 CD93 CDADC1 CDC42SE2 CDH5 CDK3 CDKL2 CDS1 CENPT CHIC1 CLCN5 CLDN10 CLEC14A CLTRN CPT2 CRB3 CREBRF CRYL1 CSAD CTNND1 CUBN CYP4A11 CYYR1 DCP1A DDAH1 DMGDH DMRTA1 DNAJB14 EFNB2 EHHADH EIF4EBP2 EMCN EME2 ENGASE EP300 ERG F2RL1 FAM193B FBXO3 FBXW2 FGD5 FLT1 FRMD3 GAREM1 GARRE1 GBA3 GIMAP8 GIPC2 GOSR1 GTF2I HADHB HIBCH HJURP IMPA2 INSR IQGAP2 IREB2 ITSN2 KAT2A KCNN3 KDR KIF18B KL KLHL9 LDB2 LENG8 LIFR LRBA LRP5 LYRM7 MACF1 MAP7 MAPK8IP3 MGAM MIGA1 MMRN2 MMUT MOB3B MTM1 MXD3 MYL3 MYO6 NBR1 NCOA4 NCR3LG1 NDFIP1 NPAT NUP133 OTUD7A PABPC1L PAFAH2 PAIP2B PANK1 PAQR5 PATJ PCCA PCDH12 PCGF5 PDE2A PDGFD PECAM1 PIK3R3 PINK1 PJA2 PKHD1 PLEKHF2 PLPP3 PLS1 PODXL POLK PPP4R3B PRKAA2 PTPRB RAB3IP RAG1 RBM47 RCHY1 RNF20 ROBO4 RSRP1 S1PR1 SAA1 SAA2-SAA4 SAP30L SAPCD1 SARAF SEC14L1 SEC31B SELENOP SENP8 SGCB SH3BGRL2 SHE SHROOM4 SKIC3 SLC16A12 SLC25A4 SLC27A2 SLC3A1 SLC47A1 SLCO4C1 SLU7 SNX2 SNX30 SORBS2 SOWAHB SPATA18 SPIN1 ST6GALNAC3 STK32B STRN SUCLA2 SWAP70 TAL2 TCF4 TEK THAP5 TLN2 TMEM150C TMEM204 TOM1L1 TOPORS TPRG1L TRIP11 TSPYL1 TTLL3 UBE2C UFSP2 USP8 UTP14C WDR31 WDR72 ZC3H12C ZNF366 ZNF658 ZNF692 ZNF704 ZYG11B
